Gene lists read by software from the paper's tables and supplementary files (Rummagene). Names were converted to human gene symbols, whatever the organism studied; row order is not kept.

Genes (1402): AAGAB, AARS1, ABCA8, ABCB10, ABCB8, ABCB9, ABCD4, ABCF3, ABI1, ABLIM1, ACAA1, ACAD11, ACADS, ACBD3, ACBD4, ACBD5, ACIN1, ACO2, ACTB, ACTN4, ACTR1A, ACTR1B, ACTR2, ACTR3, ACVR1, ACVR1B, ADCK5, ADD1, ADGRG6, ADGRL2, ADH6, AFF1, AFG3L2, AGFG1, AGFG2, AGGF1, AHNAK, AHSA1, AIFM2, AIG1, AIMP2, AK2, AK4, AKAP8, AKR1A1, AKR1D1, AKT1S1, AKT2, ALAS1, ALDH1A1, ALDH2, ALDH3A2, ALDOB, ALKBH5, AMBP, AMOTL2, AMPD2, AMT, ANKRD17, ANKRD23, ANKS1A, ANKS4B, ANKZF1, ANO8, ANXA11, ANXA6, AOPEP, AOX1, AP1G1, AP1M1, AP2A2, AP2S1, AP3D1, APBA3, APEX1, APH1A, APMAP, APOB, APOH, APRT, AQP9, ARAP1, ARF3, ARFGAP2, ARFRP1, ARG1, ARHGAP35, ARHGEF10L, ARHGEF12, ARL1, ARL5B, ARL6IP1, ARMC6, ARNT, ARPP19, ASB8, ASCC2, ASPDH, ASXL1, ATF3, ATF5, ATG101, ATG9A, ATP2A2, ATP5F1C, ATP5MC3, ATP5MJ, ATP5PD, ATP5PO, ATP6V1A, ATP6V1C1, ATP8B1, ATR, ATXN7L3, ATXN7L3B, AXIN1, AZGP1, AZIN1, B2M, B4GALT2, B4GALT3, B4GALT5, BAAT, BACE1, BAG3, BAIAP2L1, BCAR1, BCKDK, BCL2L12, BCL2L13, BCL2L2, BCL6, BCS1L, BIN1, BIRC6, BMS1, BNIP3, BNIP3L, BOD1, BPNT2, BRD1, BRMS1, BSDC1, BSG, BTBD2, BTBD6, BUB3, C11orf24, C14orf119, C18orf21, C19orf53, C1QA, C1QTNF1, C1R, C1S, C1orf198, C3, C5orf22, C8orf33, CACTIN, CALCOCO2, CALM3, CAMK2D, CAMKK2, CANX, CAP1, CAPN1, CARS1, CAT, CAVIN1, CBX7, CCAR2, CCDC124, CCDC152, CCDC86, CCDC9, CCDC90B, CCL2, CCND3, CCPG1, CCS, CCT2, CCT4, CCT5, CCT6A, CD163, CD53, CDC123, CDC34, CDC37L1, CDC42BPA, CDC42EP1, CDH1, CDH2, CDIP1, CDK2AP1, CDK9, CDKN1B, CDV3, CEBPG, CELF1, CEP164, CEP170B, CEP20, CERS2, CGGBP1, CGN, CHD2, CHERP, CHMP1B, CHP1, CHPF2, CHRD, CIC, CINP, CIPC, CIRBP, CISD3, CISH, CITED2, CLASP1, CLCC1, CLEC11A, CLIC4, CLN6, CLPTM1, CLTA, CLTB, CLU, CLUH, CMAS, CMPK1, CMTM6, CNKSR3, CNOT1, CNPPD1, CNPY3, COASY, COBLL1, COG7, COG8, COL1A2, COL3A1, COL5A1, COLGALT1, COPE, COPS7B, COQ10B, COQ4, COQ5, COQ9, COX4I1, COX6C, CPN2, CPNE3, CPSF4, CPT1A, CRAT, CREB3L2, CRK, CSDE1, CSK, CSRNP1, CSRP1, CSTF1, CTDSP1, CTH, CTNND1, CTR9, CTSF, CTSO, CTSZ, CTU2, CUL2, CUL4A, CUX1, CXCL2, CXCR5, CXXC1, CYB5B, CYBC1, CYFIP1, CYP51A1, CYTH1, DAD1, DAG1, DAO, DAPK1, DAZAP2, DCAF11, DCAF12, DCAF5, DCAF8, DCAKD, DDI2, DDIT4, DDOST, DDRGK1, DDX1, DDX17, DDX23, DDX24, DDX56, DEAF1, DEK, DELE1, DENND1C, DHRS3, DHX37, DIAPH1, DIP2B, DLC1, DLGAP4, DNAAF2, DNAJA3, DNAJB1, DNAJB11, DNAJC1, DNAJC11, DNAJC25, DNAJC5, DNASE1L3, DNM2, DNMBP, DPAGT1, DPH1, DPP9, DUS1L, DUSP1, DUSP3, DVL3, DYNC1H1, DYRK1A, EAPP, ECE1, ECE2, ECH1, ECHS1, ECSIT, EDEM1, EDNRB, EEF1D, EEF2, EGFL7, EGLN2, EI24, EIF2AK1, EIF2AK4, EIF2B1, EIF2B3, EIF2B5, EIF3F, EIF3G, EIF4A1, EIF4A2, EIF4EBP2, EIF4G1, EIF5A, ELAC2, ELFN1, ELP2, EMC10, ENG, ENPP1, ENTPD4, EP400, EPB41, EPB41L2, EPB41L5, EPHA1, EPHX1, EPS15, EPS8, ERAL1, ERBB3, ERC1, ERCC5, ERF, ERLIN1, ERMARD, ERO1A, ESYT2, ETFA, ETFB, EXOC1, EXOC6, EXOSC10, EXOSC7, EXT1, EXTL2, F10, F11R, FAAP100, FABP1, FAM107B, FAM120A, FAM13A, FAM168A, FAM174C, FAM219A, FAM91A1, FASTK, FASTKD4, FBRSL1, FBXO21, FBXO25, FBXO44, FBXO8, FBXW2, FBXW5, FDPS, FERMT2, FGA, FGF21, FGFR3, FGFR4, FGFRL1, FHIP2B, FKBP5, FLOT2, FMC1, FN1, FNBP4, FNDC3B, FNDC4, FNIP2, FOS, FOSL2, FOXA3, FOXP4, FRK, FSTL1, FTH1, FYB2, G6PC1, GABARAPL1, GADD45B, GAK, GANAB, GAPDH, GARS1, GATAD2A, GBE1, GBF1, GC, GCGR, GCH1, GCN1, GDI2, GFER, GFOD2, GGA1, GGT5, GHITM, GIT2, GLCE, GLE1, GLRX, GLRX3, GLRX5, GLS2, GLT8D1, GLUL, GLYAT, GMPPA, GMPPB, GNE, GNG11, GNPAT, GNPDA1, GOLGA2, GOLGA4, GOLGA5, GOLGA7, GOLGA8B, GOLGB1, GOLIM4, GOSR1, GOT1, GPBP1L1, GPC6, GPN1, GPR107, GPT, GPX3, GRB10, GRB14, GREM2, GRHPR, GRINA, GRN, GTF3A, GTF3C1, GTF3C2, GUK1, H1-2, H2AZ2, H2BC5, HACL2, HADH, HADHA, HAMP, HAPSTR1, HAX1, HCN3, HDAC3, HDLBP, HEATR1, HECTD1, HELZ, HERC1, HES1, HGF, HGS, HIBADH, HINT1, HINT3, HIPK3, HLF, HM13, HMG20B, HMGB1, HMGCS1, HMGN3, HNF1A, HNF1B, HNF4G, HNRNPA1, HNRNPA3, HNRNPH1, HNRNPH3, HNRNPK, HNRNPM, HNRNPUL1, HOOK1, HOOK2, HPN, HPX, HRAS, HSD17B4, HSD17B6, HSP90AA1, HSP90AB1, HSP90B1, HSPA5, HSPA8, HSPA9, HSPD1, HSPG2, HTT, HYAL1, HYOU1, IARS1, IARS2, ICAM1, IFFO1, IFI30, IFNLR1, IFRD2, IGFBP7, IK, IL6R, ILF3, ILRUN, IMP4, INAFM1, ING5, INHBC, INHBE, INPP5K, INPPL1, INSR, IP6K1, IPO4, IPO8, IQGAP2, IREB2, IRF2, IRF2BP1, IRF2BP2, IRS2, IST1, ITIH2, ITIH4, ITPK1, ITPRID2, IYD, JKAMP, JMJD1C, JMJD4, JUND, JUP, KCND3, KCTD13, KCTD2, KDELR1, KDM3B, KDM4C, KEAP1, KHSRP, KIAA0930, KIAA1191, KIAA1217, KIAA2013, KIDINS220, KIF13B, KIF1C, KLF13, KLF15, KLF16, KLF6, KLF9, KLHDC10, KLHL21, KMT2B, KPNA1, KXD1, LAMTOR2, LAMTOR4, LANCL1, LAPTM4A, LAPTM5, LARP1B, LARP4B, LARP7, LBH, LDLR, LEMD2, LENG8, LETMD1, LGMN, LHPP, LIFR, LLGL2, LMAN1, LMF2, LMNA, LMO7, LMTK2, LONP1, LPCAT1, LRP1, LRRC32, LRRC47, LRRC59, LSR, LTAP1, LUC7L, LUC7L2, LZTR1, LZTS2, MACF1, MACROD1, MAML1, MAN1B1, MAN2A1, MAN2A2, MAN2B1, MAP2K2, MAP3K11, MAP3K14, MAP3K2, MAP3K4, MAP4, MAPK1, MAPK14, MAPK8IP3, MAPKAPK2, MARCHF2, MARK2, MARK3, MARK4, MAT1A, MAT2A, MAVS, MBD2, MBNL1, MBTPS1, MCCC2, MCEE, MCL1, MCM3AP, MCM7, MCRS1, MDM2, MDM4, MEN1, METAP1, METAP2, METRNL, METTL13, MFF, MFN2, MFSD1, MGAT1, MGAT2, MGLL, MGME1, MIB2, MICU1, MKNK1, MKRN1, MLEC, MLF2, MLX, MLXIPL, MMACHC, MMADHC, MME, MMP15, MOAP1, MON2, MOV10, MPC1, MPDU1, MPHOSPH10, MPND, MPV17L2, MPZL1, MRFAP1, MRPL10, MRPL12, MRPL20, MRPL22, MRPL28, MRPL37, MRPL39, MRPL4, MRPL51, MRPL58, MRPS26, MRPS31, MRPS34, MRPS35, MRPS6, MSMO1, MSRB2, MTCH1, MTDH, MTFR1L, MTOR, MUS81, MYH9, MYL12A, MYL12B, MYLK, MYO1B, MYO1C, MYO9B, NAA38, NACA, NADK, NADK2, NAGK, NAMPT, NANS, NAPA, NASP, NAV2, NBR1, NCAPH2, NCBP2AS2, NDFIP1, NDST1, NDUFAF4, NDUFB1, NDUFB7, NDUFC2, NDUFS1, NDUFS2, NDUFS4, NDUFS7, NDUFV2, NECAB3, NEK9, NELFB, NENF, NEURL4, NFAT5, NFATC2IP, NFIC, NFKBIA, NFKBIZ, NHERF1, NHLRC3, NKTR, NLGN2, NLN, NME3, NMI, NMT1, NOP10, NOP14, NOP58, NPAS2, NPC1L1, NR1H3, NR1I3, NR2F6, NR4A1, NR5A2, NRIP1, NSL1, NSRP1, NT5C2, NUBP2, NUCKS1, NUDC, NUFIP2, NUP188, NUP210, NXF1, OGDH, OGFOD1, OGG1, OPLAH, OPN3, OSER1, OXA1L, OXNAD1, OXSR1, P3H1, P4HB, PABPC4, PAFAH1B1, PAFAH1B2, PAH, PAICS, PAK4, PANK3, PAPOLA, PARL, PARP10, PARP12, PARVA, PBXIP1, PCED1A, PCK2, PCMT1, PCYOX1, PDCD2, PDHX, PDIA3, PDIA4, PDIA5, PDIA6, PDLIM1, PDXDC1, PDXP, PEBP1, PELP1, PER1, PEX11A, PEX11G, PEX19, PEX26, PFN1, PGAM5, PGAP2, PGGT1B, PGLS, PGLYRP2, PHAF1, PHB1, PHC2, PHF10, PHF2, PHF5A, PHRF1, PI4K2A, PIAS4, PICALM, PID1, PIGQ, PIGT, PIK3R1, PIP4K2A, PIPOX, PITHD1, PITPNM2, PKN1, PLIN3, PLPP3, PLXNB1, PML, PMVK, PNKP, PNN, PNPLA2, PNPLA6, PNRC1, PNRC2, POLDIP2, POLR2A, POLR2L, POMT1, POP5, POR, PPAN, PPARGC1A, PPIA, PPID, PPIG, PPIL2, PPL, PPME1, PPP1R37, PPP4R3A, PPP6R1, PPP6R2, PRDX3, PRDX5, PREB, PRELID3B, PRG4, PRKAR1A, PRKCSH, PRKRIP1, PRNP, PRODH2, PROSER2, PROX1, PRP4K, PRPF19, PRPF40A, PRPF6, PRPF8, PRPSAP2, PRR5, PRRC1, PRRC2C, PSEN2, PSMA4, PSMA7, PSMB1, PSMB4, PSMB6, PSMB7, PSMC5, PSMD3, PSMD4, PSMD9, PSME2, PSME4, PSMF1, PSMG2, PTBP1, PTBP3, PTGFRN, PTMS, PTOV1, PTP4A1, PUM1, PUM2, QARS1, QRICH1, R3HCC1, R3HCC1L, RAB10, RAB11B, RAB2B, RAB37, RAB4A, RAB4B, RAB5C, RAB7A, RAB8A, RABEPK, RABL6, RAC2, RAD23B, RAF1, RANGAP1, RAPH1, RARS2, RASSF7, RAVER1, RBM19, RBM28, RBM33, RBM38, RBM47, RBP4, RBP5, RDH10, REEP5, REPIN1, REPS1, RERE, RETREG2, RFNG, RFT1, RHBDD2, RHOA, RHOB, RHOT2, RIDA, RIOX2, RMND1, RNF115, RNF123, RNF126, RNF13, RNF130, RNF181, RNF185, RNF187, RNF213, RNF220, RNMT, RNPEPL1, RPAIN, RPL13A, RPL15, RPN1, RPN2, RPRD2, RPS12, RPS16, RPS17, RPS20, RPS26, RPS5, RREB1, RSAD1, RSL1D1, RSRP1, RTEL1, RTF2, RTKN, RXRA, SACK1H, SALL1, SAP18, SAR1B, SARAF, SARM1, SARNP, SARS2, SART1, SCAF1, SCAMP2, SCAMP3, SCAP, SCP2, SDC2, SDF4, SDHA, SDHAF2, SDS, SEC13, SEC23A, SEC61A1, SEC62, SEL1L, SELENOK, SELENON, SELENOP, SENP2, SENP3, SEPHS1, SEPTIN10, SEPTIN9, SERINC1, SERP1, SERPINA6, SERPINC1, SERPINF2, SERPING1, SERPINH1, SERTAD1, SERTAD3, SETD1A, SETD1B, SETD5, SETD7, SETX, SF1, SF3B1, SFXN5, SGPL1, SGTA, SH2B1, SH3BGRL2, SH3BGRL3, SH3GL1, SHANK3, SHB, SHC1, SHKBP1, SIGLEC1, SIGMAR1, SIK2, SIK3, SIL1, SIRT3, SIX5, SKI, SLBP, SLC17A9, SLC19A2, SLC25A10, SLC25A15, SLC25A16, SLC25A22, SLC25A32, SLC25A42, SLC25A47, SLC30A1, SLC31A1, SLC35A4, SLC35B2, SLC35D1, SLC35F5, SLC38A10, SLC38A2, SLC39A1, SLC39A14, SLC39A3, SLC39A9, SLC3A2, SLC43A3, SLC48A1, SLC4A2, SLC66A2, SLC71A1, SLC8B1, SLC9B2, SMARCA4, SMCO4, SMG7, SMIM12, SMIM7, SMNDC1, SMTN, SNAP23, SNAPC4, SND1, SNRNP200, SNRNP25, SNRNP70, SNRPA, SNRPD3, SNX1, SOCS3, SOD3, SON, SORBS1, SORBS3, SOX13, SPARC, SPCS1, SPCS3, SPEN, SPNS1, SPOP, SPPL2B, SPPL3, SPSB3, SPTBN1, SQOR, SQSTM1, SREBF2, SRP14, SRP54, SRP68, SRP9, SRPRA, SRRM2, SRSF3, SRSF5, SRSF6, SRSF8, SRSF9, SSNA1, SSU72, ST6GAL1, STAB1, STARD3, STARD7, STAT3, STIM1, STK25, STK40, STOM, STRADA, STRN4, STT3A, STXBP2, STXBP3, SUDS3, SUGP2, SUMO3, SUN1, SUN2, SURF2, SURF4, SYBU, SYCE1L, SYNGR2, SYNJ2BP, SZRD1, TADA2B, TADA3, TAF10, TAF1D, TAOK2, TAPT1, TASOR2, TAX1BP3, TBC1D10A, TBC1D10B, TBC1D13, TBC1D8, TBL2, TBL3, TCAIM, TCERG1, TCF25, TCTA, TDRP, TENT2, TEP1, TEPSIN, TEX264, TEX30, TFAM, TFG, TFR2, THAP7, THPO, TICAM1, TIMM10B, TIMM17A, TIMM44, TIMMDC1, TIPE1, TJAP1, TJP2, TM7SF2, TM9SF1, TM9SF3, TM9SF4, TMED2, TMED4, TMED7, TMED9, TMEM106C, TMEM109, TMEM123, TMEM126B, TMEM127, TMEM150A, TMEM161A, TMEM165, TMEM186, TMEM214, TMEM222, TMEM259, TMEM43, TMEM82, TMX1, TNFRSF10B, TNFRSF14, TNFRSF1A, TNIP1, TNIP2, TNPO2, TNPO3, TNRC18, TNRC6A, TNS1, TNS2, TOB1, TOLLIP, TOM1, TOMM22, TOMM5, TOMM6, TOMM70, TPD52L2, TPM3, TPMT, TPRG1L, TRAF4, TRAPPC6B, TRAPPC8, TRIM21, TRIM25, TRIP12, TRMO, TRMT2A, TSC2, TSC22D4, TSEN54, TSPAN9, TSR1, TSSC4, TST, TTC19, TTLL3, TUBA1B, TXN2, TXNIP, TXNL1, U2AF2, UBAC2, UBALD2, UBAP1, UBE2D3, UBE2G2, UBE2K, UBE2Z, UBE3B, UBE4A, UBFD1, UBXN11, UBXN4, UCKL1, UFD1, UGP2, UHMK1, UNC13B, UNC13D, UNC45A, UQCR11, UQCRC2, URGCP, USB1, USF1, USF2, USP19, USP24, USP47, VAMP5, VAMP8, VAPA, VAPB, VAT1, VCP, VPS26B, VPS26C, VPS39, VTN, VWA1, WASHC4, WDFY1, WDR26, WDR33, WDR5, WDR73, WDR81, WDR82, WDR83OS, WIPI2, WIZ, WRNIP1, WWP2, XPO5, XPO6, XYLT2, YIF1A, YIPF5, YME1L1, YTHDC2, YWHAB, YWHAH, ZACN, ZBTB48, ZBTB7B, ZC3H11A, ZCCHC17, ZCCHC2, ZDHHC20, ZDHHC4, ZDHHC5, ZDHHC6, ZFAND1, ZFAND3, ZFP36L1, ZFP91, ZFYVE27, ZHX2, ZMIZ1, ZNF106, ZNF217, ZNF3, ZNF316, ZNF326, ZNF444, ZNF524, ZNF580, ZNF598, ZNF652, ZNF664, ZNF76, ZNF768, ZNF770, ZNF784, ZNHIT1, ZRANB2, ZSWIM8
Column: 41467_2020_20087_MOESM11_ESM.xlsx-Supplementary_Data_8B-MohammadiVg_LIVER
Caption: S-LDSC. We determined that the non-coding annotations retained the bulk of the overall signals (**8**)  Supplementary Dataset 8

Genes (1402): AAAS, AAMP, AARS1, ABCA3, ABHD5, ABI3, ABL1, ABT1, ACAA1, ACACA, ACBD3, ACKR1, ACLY, ACSS3, ACTB, ACTG1, ACTG2, ACTN1, ACTN4, ACTR1A, ACTR2, ACVR1B, ADAM9, ADAMTS4, ADAR, ADD1, ADD3, ADGRA2, ADGRL1, ADIPOR1, ADIPOR2, ADNP, ADRB1, ADRM1, AFF1, AFTPH, AHNAK, AIP, AK1, AKIRIN2, AKR7A2, AKT1, AKT2, ALDH1L2, ALDOA, ALG3, ALKBH5, ALKBH7, AMD1, AMZ2, ANAPC13, ANGPTL2, ANGPTL4, ANKRD13A, ANKRD29, ANKS1A, ANKZF1, ANXA11, AOC3, AP1G1, AP1M1, AP2B1, AP2M1, AP3B1, AP3D1, AP5Z1, APEX1, APH1A, APLP2, AQR, ARCN1, ARF6, ARFGAP2, ARHGAP1, ARHGAP23, ARHGAP35, ARHGDIA, ARHGDIB, ARHGEF1, ARHGEF17, ARHGEF2, ARID1A, ARID1B, ARIH1, ARIH2, ARL2, ARL2BP, ARL5A, ARL6IP1, ARPC1B, ARPP19, ARRDC3, ASCC2, ASPSCR1, ATAD3A, ATF7, ATG16L2, ATG4D, ATG9A, ATN1, ATP11B, ATP13A1, ATP1A1, ATP2A2, ATP2B1, ATP5MC3, ATP5MG, ATP6V1E1, ATXN7L3, AUP1, AURKAIP1, AXIN1, AXIN2, B2M, B4GALT2, BABAM1, BAD, BAG3, BAP1, BAZ1A, BAZ2A, BCAR3, BCAS2, BCL2A1, BCL2L2, BCL3, BCL9L, BID, BLTP1, BLTP2, BLVRA, BLVRB, BMI1, BMS1, BOP1, BPNT1, BRMS1, BROX, BSDC1, BSG, BTF3, BUD31, C19orf53, C1R, C1S, C1orf198, C1orf35, C5orf15, C8orf33, CAB39, CACTIN, CACUL1, CALCOCO1, CALM1, CALM3, CAMK1, CANX, CAP1, CAPN2, CAPN7, CAPNS1, CASKIN2, CAV1, CAVIN1, CAVIN2, CBL, CCAR1, CCDC124, CCDC28A, CCDC97, CCL5, CCM2L, CCNC, CCND3, CCNH, CCNI, CCNJL, CCT2, CCT6A, CD14, CD248, CD276, CD3E, CD58, CD63, CD68, CD74, CD81, CD93, CDC123, CDC37, CDC42BPB, CDC42EP1, CDC42EP2, CDC42SE1, CDC5L, CDH1, CDIPT, CDK19, CDK2, CDV3, CELF1, CEMP1, CENPT, CERS2, CES2, CFAP36, CFAP74, CHD2, CHP1, CHRD, CIAPIN1, CIC, CIRBP, CIZ1, CLASP1, CLIC4, CLIP1, CLN6, CLNS1A, CLSTN1, CLTA, CMC2, CMPK1, CMTM6, CNBP, CNN3, CNNM3, CNOT12, CNP, COG2, COL3A1, COL4A1, COL6A3, COLGALT1, COMMD1, COPE, COPG1, COPS7A, COPZ1, CORO1A, CORO1C, CORO7, COX4I1, COX6B1, COX6C, COX7A2L, CPSF7, CPT1A, CRAMP1, CREBZF, CREG1, CRIP1, CRIP2, CRK, CSDE1, CSF1R, CSK, CSNK1D, CSNK1G2, CSRNP1, CSRP1, CTCF, CTNNA1, CTNNBIP1, CTNND1, CTPS1, CTSD, CTTN, CUX1, CWC25, CXCR4, CXCR5, CYC1, CYCS, CYSTM1, CYTH3, DAB2IP, DAD1, DAGLA, DAZAP1, DAZAP2, DCAF15, DCN, DCP1B, DCTN1, DCTN4, DCUN1D3, DDB1, DDIT3, DDIT4, DDOST, DDX17, DDX21, DDX23, DDX24, DDX39B, DDX42, DDX5, DDX54, DEK, DENND1C, DERL1, DGAT1, DGCR8, DHRS3, DHX15, DHX29, DIAPH1, DLGAP4, DLST, DMTF1, DNAJA1, DNAJA3, DNAJB1, DNAJB12, DNAJC1, DNAJC17, DNAJC5, DNM2, DNMT1, DOK2, DOP1B, DOT1L, DPM2, DPYSL2, DSTN, DUS1L, DUSP1, DUSP3, DVL1, DVL2, DYNC1H1, DYNLL1, E4F1, EAPP, EBNA1BP2, ECE1, ECH1, ECHS1, ECSIT, EDEM2, EEF1D, EEF2, EEFSEC, EGLN2, EGR1, EHD1, EHD2, EID2, EIF1, EIF2B2, EIF2S1, EIF3D, EIF3F, EIF3G, EIF3I, EIF3J, EIF3L, EIF4EBP2, EIF4ENIF1, EIF4G1, EIF4G2, EIF4G3, EIF5, EIF5A, EIF6, ELAVL1, ELF1, ELN, ELOA, EMC10, EMC3, EMILIN1, EMP3, ENG, ENSA, ENTPD1, EPAS1, EPC1, EPHX1, EPN1, EPS15L1, EPS8, ERBB2, ERGIC3, ERLEC1, ERP29, ERRFI1, ESAM, ESS2, ESYT1, ESYT3, ETF1, EZH1, EZR, F11R, FAIM, FAM117A, FAM120A, FAM120AOS, FAM131A, FAM168A, FAM174A, FAM174C, FAM20B, FAM32A, FAR1, FBN1, FBXL12, FBXL6, FBXL7, FBXO8, FBXW5, FCSK, FDPS, FDX2, FERMT3, FGD5, FHDC1, FHIP2A, FKBP10, FKBP15, FKBP2, FKBP4, FKBP5, FKBP8, FLI1, FLII, FLOT2, FMNL1, FMNL3, FNBP4, FNDC3A, FOS, FOSB, FOSL1, FOSL2, FOXJ1, FOXJ3, FREM2, FRMD8, FTH1, FUBP1, FUCA2, FUS, FYN, G6PC3, GABARAPL1, GALNT11, GALT, GAPDH, GATAD1, GATAD2A, GATD1, GBF1, GBP2, GCSH, GDE1, GDI2, GFOD2, GGA2, GGT7, GHITM, GINM1, GIPC1, GIT1, GLO1, GMIP, GMPPA, GNAI2, GNB1, GNB2, GNG11, GOLGA2, GOLGB1, GORASP2, GOT1, GPAA1, GPATCH8, GPI, GPR4, GPRC5A, GPS1, GPS2, GRINA, GRK2, GRK6, GRN, GRPEL1, GTF2A2, GTF2F2, GTF3C1, GTPBP1, GTPBP2, GTPBP4, GUCD1, GUCY1B1, H2AJ, H2BC21, H3-3B, HAAO, HADHA, HAUS5, HDAC3, HDGF, HDGFL2, HDLBP, HEBP1, HECA, HECTD3, HECTD4, HEXB, HEXIM1, HEYL, HGS, HGSNAT, HIPK1, HMBOX1, HMCES, HMG20B, HMGB2, HMOX1, HNRNPA1, HNRNPA2B1, HNRNPA3, HNRNPAB, HNRNPDL, HNRNPF, HNRNPK, HNRNPM, HNRNPR, HNRNPU, HNRNPUL1, HOMER3, HOOK2, HOOK3, HOXA4, HOXB3, HP1BP3, HSBP1, HSF1, HSP90AA1, HSP90AB1, HSPA8, HSPA9, HSPBAP1, HYAL2, HYOU1, HYPK, IARS1, ICAM1, ID1, ID3, IDH2, IER2, IER5, IFFO1, IFFO2, IFI27, IFRD2, IFT52, IKBKB, IKZF5, ILF3, ILRUN, IMP3, INF2, INSIG2, INTS14, INTS3, IPO13, IPO4, IQSEC1, IRS1, IRX2, ISG20L2, IST1, ISYNA1, ITGA3, ITGA5, ITGAL, ITGB1, ITM2B, ITPRID2, ITPRIP, JAG2, JAK2, JMJD8, JPT2, JUN, JUNB, KANK2, KANK3, KANSL3, KARS1, KAT2A, KAT6A, KDELR1, KDM2A, KDM6B, KDR, KHSRP, KIAA0232, KIAA0319L, KIAA1191, KIF19, KIF1C, KIF5B, KIT, KITLG, KLC1, KLC4, KLF4, KLF6, KLF9, KLHL21, KMT2D, KMT5A, KTN1, KXD1, LAMB2, LAMP3, LAMTOR2, LAMTOR4, LAPTM4A, LAPTM5, LASP1, LCP1, LENG8, LETM1, LGALS1, LGALS3BP, LIMCH1, LIN7C, LMBRD1, LMNA, LMO2, LMO7, LMTK2, LPXN, LRCH4, LRG1, LRP1, LRP5, LRRC59, LRRC8A, LSM4, LTAP1, LTBP3, LTBP4, LYL1, LZTS2, MACF1, MACROH2A1, MANSC1, MAP1LC3A, MAP2K2, MAP2K5, MAP4, MAP4K4, MAP4K5, MAP7D1, MAPK3, MAPKAPK2, MAPRE1, MARCHF6, MARK2, MARK4, MAST4, MBD1, MBD3, MBD6, MBNL1, MCAM, MCL1, MCM5, MCM7, MCRS1, MDFI, MEA1, MED15, MED6, MEGF8, METAP1, MGAT1, MGAT2, MGAT4B, MICAL3, MIER1, MIS18BP1, MKNK2, MKS1, MLF2, MLLT1, MLLT6, MMP14, MMP19, MMP2, MNT, MOB1A, MOB2, MORC3, MORN2, MPC2, MPG, MPI, MRFAP1, MRFAP1L1, MRPL12, MRPL17, MRPL20, MRPL22, MRPL28, MRPL4, MRPL40, MRPL47, MRPL58, MRPS14, MRPS15, MRPS2, MRPS26, MRPS27, MRPS31, MRPS34, MRPS5, MSMO1, MSRB1, MTA1, MTCH1, MTDH, MTMR2, MTPN, MTX1, MVB12A, MX2, MXD1, MXD4, MXRA8, MYD88, MYH11, MYH9, MYL12A, MYL12B, MYL6, MYO1B, MYO5B, NAA50, NAB2, NACA, NAPA, NAPSA, NBR1, NCBP2, NCK2, NCOA2, NCOR2, NDEL1, NDRG3, NDUFA7, NDUFAB1, NDUFB7, NDUFS7, NDUFV1, NDUFV2, NELFA, NENF, NES, NEURL4, NFAT5, NFE2L1, NFIX, NFKB1, NFKB2, NFKBIA, NFKBIZ, NFS1, NFX1, NHSL3, NIBAN2, NIPSNAP2, NISCH, NIT1, NME3, NOP16, NOSIP, NOTCH2, NOTCH3, NPEPPS, NPTN, NR1D1, NR1D2, NR1H2, NR4A1, NRAS, NRSN2, NSD2, NSMCE1, NSMF, NUBP2, NUBPL, NUCB1, NUCLEOLIN, NUDC, NUDT16, NUMA1, NUP188, NUP93, NXF1, OAT, OGDH, ORAI3, ORC4, OSBPL11, OSBPL1A, OSR1, OSTF1, OTUD4, OTULINL, P3H4, PABPN1, PACRGL, PACS2, PAFAH1B2, PAFAH2, PALLD, PAM, PAM16, PATL1, PBRM1, PBXIP1, PCBP1, PCBP2, PCF11, PCK2, PCNP, PCYT2, PDCD6IP, PDIA3, PDIA4, PDIA6, PEBP1, PEDS1, PELI1, PELI2, PER1, PEX16, PEX26, PFN1, PGAP4, PGF, PGM5, PHAF1, PHB1, PHC2, PHRF1, PIAS3, PIAS4, PIGH, PIK3R1, PIK3R2, PINK1, PIP4K2C, PIP4P1, PIP5K1C, PITPNM1, PKD1, PKM, PKN1, PLCG1, PLEKHM2, PLK3, PLLP, PLSCR3, PLXNA1, PMP22, PMPCA, PMPCB, PMVK, PNN, PNPLA2, PNRC1, POFUT1, POLD1, POLDIP2, POLDIP3, POLG2, POLR2C, POLR2L, POLR3A, POLR3E, POMT1, POP4, PPAN, PPM1F, PPM1G, PPP1CC, PPP1R12A, PPP1R13B, PPP1R14A, PPP1R15B, PPP1R37, PPP2CA, PPP2R1A, PPP2R5B, PPP2R5E, PPP4R1, PPP6R1, PPP6R3, PRCP, PRDX3, PRKAR1A, PRKCD, PRKCH, PRKCSH, PRKDC, PRMT2IP, PRPF19, PRPF38B, PRPF8, PRSS22, PSEN1, PSMA4, PSMA6, PSMA7, PSMB1, PSMB10, PSMB4, PSMB5, PSMB6, PSMC4, PSMC5, PSMD3, PSMD4, PSMD8, PSMG3, PTBP1, PTGES2, PTGES3, PTK2, PTOV1, PTP4A2, PTPN6, PTPRN2, PTRH1, PUSL1, PXN, PYGO2, RAB11B, RAB11FIP1, RAB13, RAB1B, RAB35, RAB4A, RAB4B, RAB5B, RAB5C, RAB6A, RAB7A, RABGAP1, RABL6, RAC2, RAD1, RAD21, RAD23A, RAD23B, RAI1, RALGAPB, RAMP2, RAN, RASGRP2, RASSF7, RAVER1, RBBP4, RBM15B, RBM33, RBM34, RBM5, RCN2, RCOR1, RDH11, RELA, REXO1, RFXANK, RHBDD2, RHOA, RHOQ, RHOT2, RIOK3, RIPK1, RIPOR1, RMND5B, RNF10, RNF115, RNF121, RNF126, RNF135, RNF181, RNF19A, RNF20, RNF216, RNF220, RNF25, RNF40, RPL13A, RPL15, RPL22, RPL27A, RPL30, RPL32, RPL37A, RPL7A, RPL8, RPLP1, RPN1, RPN2, RPS12, RPS16, RPS17, RPS21, RPS5, RRAGC, RRAS, RRP8, RSL1D1, RSRP1, RTF1, RTN3, RUBCN, RXRA, SACK1H, SAFB2, SAMD4A, SAMD4B, SAP30BP, SARAF, SART1, SART3, SBDS, SCAF8, SCAMP2, SCAMP3, SCEL, SCNN1B, SCP2, SCYL1, SDCBP, SDHAF1, SEC13, SEC24C, SEC61A1, SECISBP2, SELENOF, SELENOT, SEM1, SEMA3B, SEPTIN4, SERINC1, SERINC3, SERP1, SERPING1, SERPINH1, SERTAD1, SETD5, SETD7, SF1, SF3A1, SF3B1, SF3B6, SFSWAP, SFXN5, SGMS2, SGTA, SH2D3C, SH3BP5L, SH3GL1, SHARPIN, SHC1, SHMT2, SKI, SKP1, SLBP, SLC12A4, SLC25A1, SLC25A11, SLC25A28, SLC25A3, SLC26A11, SLC26A6, SLC35A4, SLC35B2, SLC35E1, SLC39A1, SLC39A13, SLC3A2, SLC43A1, SLC43A3, SLC44A2, SLC52A2, SLC71A1, SLC71A2, SLC7A6, SLIT2, SMAD7, SMARCA4, SMARCD3, SMIM3, SMIM7, SMO, SMPD1, SMURF1, SNAPIN, SNF8, SNRNP200, SNRNP70, SNRPA, SNRPD3, SNTN, SNX1, SNX10, SOCS3, SON, SORBS3, SOX13, SOX17, SPATA18, SPCS1, SPIDR, SPINT1, SPMIP6, SPRING1, SPRY1, SPRYD3, SPSB3, SPTAN1, SQOR, SQSTM1, SREBF1, SREK1, SRF, SRP14, SRP9, SRPRA, SRRM2, SRRT, SRSF2, SRSF3, SRSF4, SRSF5, SRSF6, SS18, SSBP2, SSNA1, SSR3, SSRP1, SSTR1, ST13, ST6GALNAC6, STARD10, STARD7, STAT3, STAT5A, STIP1, STOM, STRN4, STT3A, STT3B, STX11, STX12, STX16, STX17, STX5, SUCLG1, SUDS3, SUGP1, SUGP2, SUMO3, SUN2, SUPT16H, SUPT6H, SURF4, SYDE1, SYNCRIP, SYNGR2, SYNPO, SYT11, SYTL3, SZRD1, TADA3, TAF10, TAF13, TAF7, TAGLN2, TAPBP, TAX1BP1, TBC1D10A, TBC1D17, TBC1D22A, TBL1XR1, TBPL1, TBX1, TBX4, TBXA2R, TCAIM, TCP1, TCTA, TEF, TEPSIN, TERF2IP, TESK1, TEX264, TFEB, TGFBR2, TGIF2, THBD, TIA1, TIAL1, TIMM22, TIMMDC1, TIMP2, TIMP3, TIPE1, TJP1, TLE5, TLN1, TMBIM6, TMCC1, TMCO1, TMED2, TMED3, TMED4, TMED9, TMEM106C, TMEM109, TMEM120A, TMEM123, TMEM125, TMEM126B, TMEM127, TMEM161A, TMEM167A, TMEM214, TMEM243, TMEM259, TMEM33, TMEM43, TMEM87A, TMEM94, TMSB10, TMUB2, TMX3, TNFAIP1, TNFAIP3, TNFRSF12A, TNFRSF14, TNFRSF1A, TNFRSF1B, TNFSF12, TNFSF13, TNIP1, TNRC18, TNS1, TNS2, TOB2, TOMM20, TOMM22, TOMM40, TOMM5, TOP1, TOP2B, TPCN1, TPD52, TPD52L2, TPM3, TPP1, TPRA1, TPST1, TPT1, TRADD, TRAF2, TRAF5, TRAF6, TRAF7, TRAPPC14, TRIM28, TRIM41, TSC2, TSLIG3C, TSPAN3, TST, TTC17, TTC39A, TTF1, TUBA1B, TUBGCP3, TWF2, TXLNA, TXN2, TXNDC11, TXNDC12, TXNIP, TXNL1, TXNRD1, TYROBP, TYW1, U2AF2, UBA2, UBALD2, UBAP1, UBE2E1, UBE2H, UBE2J2, UBE2K, UBE3C, UBN1, UBTD2, UCKL1, UFD1, UGP2, UHRF2, UNC119, UNK, UPF1, UQCR10, UQCR11, UQCRC2, URM1, USF1, USP20, USP28, USP39, UVRAG, VAMP3, VAMP5, VAMP8, VASN, VAT1, VEZF1, VGLL4, VIM, VIPR1, VMP1, VPS35L, VPS39, VPS4A, VPS4B, VSIR, VWA3A, WASF2, WBP1, WBP2, WDR26, WDR74, WDR77, WDR82, WDR83OS, WDTC1, WIPF2, WIZ, WWP2, XPO1, XRCC6, YAF2, YARS1, YIF1A, YIF1B, YIPF3, YPEL5, YWHAB, YWHAE, YWHAG, YWHAZ, ZBTB17, ZBTB4, ZC3H11A, ZC3H7B, ZDHHC12, ZDHHC5, ZDHHC7, ZEB1, ZER1, ZFAND5, ZFP36, ZGPAT, ZNF207, ZNF22, ZNF24, ZNF277, ZNF326, ZNF335, ZNF358, ZNF395, ZNF444, ZNF512, ZNF580, ZNF664, ZNF692, ZNF703, ZNF768, ZNF830, ZNHIT1, ZPR1
Column: 41467_2020_20087_MOESM11_ESM.xlsx-Supplementary_Data_8B-MohammadiVg_LUNG
Caption: S-LDSC. We determined that the non-coding annotations retained the bulk of the overall signals (**8**)  Supplementary Dataset 8

Paper: PMC7721881 (part 72 of 81)
